Source: Rummagene, which extracts columns of genes from supplementary tables. Genes are given as human symbols even where the study used another organism, and not in the table's order.

Genes (7): AKT3, COPS5, SOX4, STAT1, UHRF1, USP20, ZEB1
Column: cdr-7-37.nxml-Table_4-mRNA_target_of_miRNA

Paper: PMC11472581
